Source: Rummagene, which extracts columns of genes from supplementary tables. Genes are given as human symbols even where the study used another organism, and not in the table's order.

Genes (31): GABRA5, GABRB1, DRD3, DRD1, COMT, GLRA2, TH, GRIN2C, GABRA4, GRIN2A, GABRA6, SLC6A3, DRD2, SLC18A2, DRD5, GLRA1, GRM2, GRIK1, SLC18A1, GABRA2, GABRB3, MAOB, GRIN1, ANKK1, DDC, GABRD, GABRA3, GLRB, GABRB2, DRD4, GRIN2B
Column: pone.0188358.s001.docx-0-Gene_symbol
Caption: degradation enzymes. The full list of target genes is provided in the Supporting Information (**S1 Table**)  Seventy-two target genes used in both study 1 and study 2.(DOCX)  Click here for additional data file

Genes (35): HTR1A, CHRNA3, HTR3A, SLC6A4, GABBR1, SLC6A11, TPH1, MAOA, SLC6A13, ADRA2A, SLC32A1, HTR2C, ADRA2B, CHRNB2, GABRG3, CHRM2, HTR3B, HTR1B, CHRNA5, CHRNB4, HTR2B, TPH2, DBH, SLC6A2, HTR2A, CHRNA2, ADRB2, ADRA2C, ADRA1A, GAD2, GABRG2, SLC6A7, CHRNA4, GAD1, GABRG1
Column: pone.0188358.s001.docx-1-Gene_symbol

Genes (6): PDYN, OPRL1, OPRK1, OPRM1, PENK, OPRD1
Column: pone.0188358.s001.docx-2-Gene_symbol

Genes (71): GLRA1, DRD3, DDC, DRD4, GRIN2A, SLC6A11, GRM2, GABRG1, SLC6A3, GABRA5, DCC, GABRB2, HTR2C, HTR3A, GRIK1, CHRNB4, GABRG3, CHRNB2, PENK, PDYN, HTR1B, GABRB1, CHRNA4, DRD1, SLC6A7, HTR1A, CHRNA5, SLC6A13, GABRD, DRD2, SLC6A4, CHRND, ADRA2A, OPRM1, CHRNA3, GRIN2C, GLRB, CHRM2, GABRA4, SLC18A2, GABRA3, OPRD1, SLC18A1, GAD1, SLC6A2, CHRNA2, DRD5, ADRA2C, GLRA2, ADRA2B, OPRK1, GABRB3, HTR2A, GABRG2, TH, ANKK1, GRIN2B, COMT, GAD2, MAOB, DBH, HTR3B, ADRB2, MAOA, GRIN1, TPH2, GABRA2, TPH1, GABRA6, OPRL1, ADRA1A
Column: pone.0188358.s002.xlsx-IGD_TES-Gene
Caption: Raw data.(XLSX)  Click here for additional data file

Genes (78): CHRM2, GABRA5, GABRG2, SLC6A11, ADH5, GLRA1, OPRL1, ADH1C, DDC, DRD3, SLC32A1, GABRB3, GAD2, MAOA, PENK, CHRNA3, OPRM1, DRD4, CHRNA4, ALDH2, HTR3B, CHRNB4, CHRNA5, GRIK1, ADRA2A, OPRD1, SLC6A3, GABRB2, MAOB, SLC6A7, SLC6A4, CYP2E1, CHRNB2, GRIN2B, GRM2, HTR2A, SLC6A13, DRD2, GRIN2A, HTR3A, DRD5, DRD1, SLC18A2, ADH1B, ADH4, COMT, OPRK1, ANKK1, ADRA1A, SLC18A1, GABRB1, HTR1B, GABRD, TPH2, GRIN2C, ALDH1A1, SLC6A2, TH, TPH1, GABRA4, ADRA2C, GABRA2, GABRG3, ADH7, GABRG1, ADRB2, ADH6, HTR2B, GRIN1, DBH, GABRA3, GABRA6, GAD1, GLRB, CHRNA2, HTR1A, ADRA2B, HTR2C
Column: pone.0188358.s002.xlsx-AD_TES-Gene
Caption: Raw data.(XLSX)  Click here for additional data file

Paper: PMC5730169
